Gene lists read by software from the paper's tables and supplementary files (Rummagene). Names were converted to human gene symbols, whatever the organism studied; row order is not kept.

Genes (693): CXCL12, FGF8, ALMS1, SP110, APC2, IL6, ATP7B, SMARCA2, COL4A4, TCF4, TACR1, AFF4, IL6ST, DNASE1L3, PLCG2, SPEF2, ANK1, DLL1, MNS1, CD86, CARMIL2, ODAD1, P2RX7, TBCK, LAGE3, CYBB, STAT1, NOS1, PDGFRL, CRLF1, NAMPT, PKD2, LMX1B, KANSL1, PTPN22, HNRNPA2B1, SKIC3, RHOH, STAT2, IGF2R, C1QB, CPA1, CXCR4, NPM1, CCL11, FCN3, NOTCH2, DNAAF3, REV3L, GLIS3, KCNMB2, MTHFD1, DSG1, IARS1, SMC3, PTGER2, ERCC4, MARCO, PSENEN, WIPF1, CLIP2, HLA-C, APOA1, MS4A2, CCR5, GAS1, CDC73, TBX4, SF3B1, PKHD1, C1QC, CHST2, EP300, CMKLR1, TEK, LYST, RSPH4A, GNPTAB, PSTPIP1, MBTPS2, SEC24C, SRCAP, NR3C1, PTPRC, FOXE3, MGP, DLG1, CDKN1B, SHH, KCNJ2, ABCC6, PLA2G7, NFIX, SAMHD1, DNAAF5, NMI, EFEMP2, SLC9A3, OSTM1, IFNAR1, C4B, SIK3, OFD1, TNFRSF11A, TCF3, NSMCE3, PTCD3, ITK, UFD1, BCKDHB, GATA1, CD79A, BLM, FPR2, MEIS2, COL1A1, SHANK3, CTSC, SLAMF1, CALCRL, ERCC5, MAP3K7, ANAPC1, APOE, GSN, EIF2AK2, IFNG, NCF4, PTPRE, NSUN2, SLC28A2, IRF9, FLI1, RTTN, B2M, SETD2, ADGRE1, ORM1, GATA2, AMACR, ACTC1, IKZF1, IL1R1, SPINK5, DNAL1, STAB1, TARS1, STXBP1, RFXANK, DRC2, NF1, JAGN1, C4A, ELN, KIF11, USP8, HLA-DPB1, FBLN5, CSF3R, SELL, AP2S1, RSPH9, CFAP298, EDA, TLL1, IGLL1, COL1A2, RAC2, IVNS1ABP, TMC6, PTX3, SLC4A4, DNAH1, ZNF750, FOS, EDARADD, UNC119, F5, COL2A1, HBA2, GPR132, SMARCC2, P4HTM, NFKBIA, CXCL11, SDHA, PRKDC, TGFB1, DNASE1, FOXC2, SLC12A3, COL3A1, SAMD9, POLE, CR2, NMUR1, RFC2, RUNX2, IL21R, CD70, FOXP3, PAH, CACNA1C, FN1, CCL4, ROR2, PKD1, NSD1, AP3B1, ORC6, HDAC8, DKC1, FASLG, SLC6A19, DCBLD2, LPL, CD79B, COL5A2, LAMB3, LMNB2, MYC, FCGR3A, CIDEC, MSR1, CXCL9, SNX10, RARA, CAV1, CCBE1, FIP1L1, DSE, XPNPEP3, TNFAIP6, C1S, PDE4B, TNFRSF1B, STX16, JAK2, HIF1A, INHBA, ALOXE3, TPP2, GP1BA, ATL1, ERCC8, CCT5, SELE, ZMYND10, ACTG2, CD3G, AOAH, SMC1A, ADORA2A, IL18BP, COX4I2, PSMD12, DLX4, ABCA3, SPHK1, TGFB3, AOX1, CCRL2, ZEB1, ACTA1, CTNNB1, CDK10, FAT4, CFTR, NEK9, PCCA, HLA-A, RAD21, MTTP, WDR26, TLR1, RAF1, PTEN, SDR9C7, BICC1, ALOX5, WDR35, HOXA13, NELFA, TIRAP, TBX19, ELANE, SPTA1, TG, SHOC2, PTAFR, STX11, PRG4, GNAQ, GPR183, LCK, FPR1, LY6E, RAI1, ITGB3, ATP8B1, CCL24, MLXIPL, MCIDAS, IL7R, EBI3, DCLRE1C, BIRC3, OSM, HGD, CTC1, HIRA, CSF1, CCR2, ANKRD11, DNAAF1, LIPN, CCL23, FAM111B, AIF1, FMO3, ALOX12B, KRT16, KNSTRN, MNX1, RGS1, SOX18, TLR4, TAP2, GATA3, TRAF6, NUP107, HLA-DRB1, SULT2B1, CTLA4, DGKE, MYCN, EFL1, MASP2, PLXND1, GANAB, BACH2, SFTPC, ANKRD55, MAN2B1, TNFRSF13B, RNF168, PAX6, PLOD1, CD19, ITCH, RHOG, NCF1, BMP4, KRT17, TBX2, TGFBR2, BNC2, GPR35, TNPO3, LRRC8A, CARD8, BPTF, IL36RN, GATA6, ENPP1, GINS1, PML, FERMT3, CSTA, CREBBP, CD3D, CCDC47, IL12RB1, TBX20, ATOH7, WRAP53, ABCB4, CD40LG, PLA2G6, CASR, TNFRSF13C, CFAP300, IL12B, NABP1, FOXD3, BRCA1, CHD7, SLC25A24, DRC4, SRD5A3, STAG2, APC, ADORA1, RTEL1, MET, PAFAH1B1, DDR2, DISP1, TGFB2, CD55, SFTPB, PAPSS2, CLCNKB, GAS2L2, TIMP1, LAMC2, FLVCR1, BEST1, NIPBL, PDHA1, CSPP1, CCL20, SPTLC1, CD28, C3AR1, SERPINA1, IL12A, DNAI1, CACNA1G, ZAP70, CST6, ZEB2, IRF8, HLA-DQA1, C1R, CCL19, MLX, IL2RG, LAMA2, CIITA, DNMT1, SPP1, MDM4, IRAK1, LIG4, MAGI2, TRAPPC11, NODAL, TCIRG1, KRT5, TBL1XR1, SIX3, C5AR1, BAZ1B, KMT2A, ITGA5, AIRE, IL4, ACVR1B, XIAP, AUTS2, PSMB4, PSMB8, SH2D1A, CCL3, FGA, ICOS, MYSM1, FLT4, ZIC2, SRY, SCN1B, GTF2E2, KIF15, MSX1, TGM1, SETD5, POLH, ADAMTS2, NCKAP1L, RNF125, SLC1A2, NSD2, PTCH1, ALOX5AP, IRF7, NKX2-1, RNASEH2C, DNAJB13, PIGN, GFI1, DCDC2, LRBA, ZBTB24, VTN, KIT, IL1RAP, SPTB, CD247, ODAD2, EPG5, COL11A2, MAB21L1, TAF1, VEGFC, EREG, CLEC5A, KMT2D, TBX1, FLNA, OTULIN, BDKRB2, CCL13, GRHL3, AEBP1, PRF1, WAS, ASAH1, EMP2, SLC25A15, STING1, HLA-DPA1, IRF1, LHCGR, LCP2, C3, CCR1, AOC3, CERS3, ATM, FAS, MAF, CTSK, CXCL10, JMJD1C, ADAM17, CCL5, POU2AF1, ROS1, NLRP3, GJB6, TTC12, NLRP12, KRT14, SPIB, WDR19, OSMR, TNFSF12, PIK3CA, STAT4, GORAB, CCDC40, DNAH9, EPM2A, MED25, DLK1, MS4A1, CD40, HLA-DQB1, STK36, SCARF1, IARS2, PRSS2, PRSS1, RREB1, LAMA3, NUMA1, DBT, CCL21, JAK3, CXCL13, SLC39A4, CCL8, MMEL1, NTRK1, EMP3, IL18RAP, SAA1, LAMB2, ARVCF, BCOR, RFX5, KRT9, SMARCAD1, DNAI2, TNFAIP3, IFIH1, DNAJC21, IL15RA, ACP5, CD48, ALDH3A2, IL2RA, RETREG1, FCGR2A, FLG, PDGFRA, LAMA5, STXBP2, PLAUR, CD80, RFXAP, GPC3, GTF2I, TLK2, ANO5, SLC7A7, IFITM1, IL2RB, HAVCR2, PKP1, PMM2, FGFR1, ARHGAP29, MEP1A, ATP7A, NLRC4, TERT, PSMB9, F13A1, SETBP1, LYZ, TLR2, SH3PXD2B, LACC1, BTK, BCL11B, DOCK8, LAMP3, TBC1D24, MEFV, PIK3CD, TAPBP, FFAR2, MMP14, C1QA, VIP, POLA1, APLNR, RASGRP1, RANBP2, RBP4, PURA, NCF2, THBS1, BRAF, RET, CTSB, PTGIR, GPIHBP1, RNASEH2A, MALT1, TNFRSF9, LY86, CXCR6, COL5A1, TAP1, TMC8, ABCA12, AGER, ITGB2, A2ML1, KYNU, AXL, LTA, PRMT7, P2RY2, GLI2, GJB2, ABCB1, STAT5B, RTL1, CDON, CD3E, BDKRB1, CCL7, IL4R, LAMC1, PROK2, CD27, SEC23B, CXCL14, CCDC39, KLRC4, IL15, LRRC32, NKX2-5, KCNA3, HLA-B, FZD5, KIF1B, DNMT3B, PIK3R5, NEK10, ATP2B1, CXCL5, IL10RA, CD14, ACVR2A, ITGA6, KIAA0586, CRIPTO, COG8
Column: 41065_2022_245_MOESM3_ESM.txt--IRGs
Caption: 1972 IRRlncRNAs linked with the inflammatory response through the coregulation correlation test (Additional file **3**)  Additional file 3. The co-expression analysis results of inflammatory gene and lncRNA

Genes (1156): RASGRP1, FGA, NR2F2, TBCK, COL3A1, FLI1, NSUN2, F5, DRC2, SERPINA1, CD28, MYH9, LMBRD1, DLX4, MBTPS2, PLA2G6, IQSEC2, RAD21, P2RY2, FBLN5, CCNO, SDR9C7, PSTPIP1, ITGB3, NSD1, SLC37A4, SLC11A2, FECH, IRGM, SLC6A5, MSX1, MEIS2, ALOX12B, BCKDHB, HAS2, ERCC5, ADORA2A, NCF4, FIP1L1, EPG5, IGSF3, MGLL, ERCC2, DNAAF4, C1R, IFT172, TNFSF12, SDCCAG8, SIX3, FOXJ1, TNFRSF1A, BMP4, RPGR, IGLL1, BTK, ATN1, GNA15, LIMK1, CHD7, PCYT1A, MME, BDKRB1, RSPH3, POR, NSMCE2, IL9, XPNPEP3, ALDH3A2, MVK, TBX20, DEAF1, FN1, CSTA, MNS1, CXCL5, TG, HLA-DQA1, LAMC1, BCOR, ATP7B, RIPK2, PKD1, LRRC32, AP1B1, TNFRSF9, MLXIPL, FCGR3A, TNFSF15, IL17RC, AKT1, NAXD, UBA1, PLG, BAZ1B, CAT, FASLG, CFAP300, RBCK1, DNAAF2, SFTPC, CYBA, APOE, HLA-DPB1, CHST2, RET, ADM, DLL1, LSS, GJC2, CCDC39, KIF1B, GPR35, SLC39A4, MT-ND4, MAP3K7, AGER, CD80, TK2, HLA-DRB1, WDR35, NLRP3, ZMYND10, PSMB8, GSN, RHOG, SDHC, CXCL11, GLI2, RIPK1, DSE, TFRC, KIF15, SRCAP, RGS1, NFKB2, IL5, ERCC3, TLR4, MAGT1, DNMT1, SHH, PHGDH, CD3D, TP53, TAP2, GINS1, ERF, SAA1, CRLF1, PTPN2, FZD5, ARHGAP29, CCL4, GJB4, KIF11, IL10RA, VIP, TBC1D24, RSPH1, PLEKHM1, KNSTRN, IL10, SLC9A3, ATOH7, TCIRG1, C1S, PSEN1, NGF, TKT, DNMT3B, SLC7A1, GAS1, DNAJC21, TGFBR1, IL36RN, LIF, HYOU1, CXCL9, EPM2A, GLRB, SULT2B1, STX16, POLG, SLAMF1, IL23R, SPTLC2, SLC2A10, CLCN7, SH3KBP1, CCDC40, WDR26, GTF2I, TERT, CBS, ORAI1, PTX3, CCR7, AOX1, TTC12, MYD88, KAT6A, CIDEC, MT-ND6, ODAD4, COG6, IFNG, CARD9, NIPBL, EMP3, PIK3R1, ITGB2, KYNU, SDHA, IARS1, ADAMTS2, AMACR, FMR1, WIPF1, KLF6, COL1A1, LAMP3, CXCL13, OPRK1, UBB, AGPAT2, LPIN2, GATA4, AEBP1, CD70, POLH, CSF3, CIB1, ANKRD11, SLC25A15, NHP2, ECM1, CDH1, STK36, SBDS, HOXA13, SHPK, CD3G, TACR1, ANAPC1, PTPRC, CCL8, GABBR1, SETD5, UNC119, C5AR1, ADAM17, MCCC2, SH2D1A, SHOC2, CDON, CD48, CD79B, BRAF, G6PC1, SCN9A, PLXND1, HIF1A, COX4I2, GJB6, MAGI2, ZEB1, OCRL, EXTL3, IFITM1, STAT3, MT-ND1, MTAP, CX3CL1, NF1, DNAAF6, PTPN22, TTC7A, IKZF1, CD40, MMP1, MMEL1, NOTCH2, CFTR, GJB2, TGIF1, RGS16, DBT, ELN, IGF2R, SMAD3, NUP107, TBL2, FOXC2, PDGFRA, INHBA, AP1S3, P2RX4, AQP9, EFL1, LETM1, NFATC4, DNAAF19, STX11, PAH, ITGA6, IL4R, ADRM1, PIK3R5, SLC25A13, GNAQ, MCIDAS, CCL3, IFNGR1, ADGRE1, LONP1, TGFB2, NXN, PAFAH1B1, TNFAIP3, MXD1, EBP, RTL1, ADA2, SHANK3, NMUR1, GATA6, TAP1, LRRC8A, TBX2, SETBP1, MEFV, GLIS3, NDP, FAM111B, CDC73, DNAAF5, DHCR7, DCLRE1C, SKIC3, A2ML1, PRKACA, COG8, GPR183, MDM4, ACADVL, SLC7A7, GPC3, UBE2A, ATP8B1, GP1BB, KRT17, PPARG, AP2S1, AHR, AOAH, COL5A2, KPTN, STAT1, RBM8A, ARVCF, COL4A5, PCDH7, SPEF2, MT-CO3, PNPLA1, LMNA, LY6E, STAT2, SLC6A19, CD247, VPS33B, DZIP1L, MMP14, TGFBR2, CD86, DNAH11, TBCD, OSTM1, NFIX, NEK10, RNF125, BTG2, XYLT1, IL4, IRAK2, CD151, BRCA1, SELENOS, IVNS1ABP, TLR1, C4B, PTCD3, DNAAF3, ANXA1, CSPP1, DNAAF1, LRBA, HBEGF, CR2, CHST14, PKP1, CCBE1, GATA3, GTF2E2, TRPM4, TNFRSF13C, DNAI2, CALCRL, IKBKB, PIK3CA, NMI, ERCC8, APOA1, TNFRSF1B, FMO3, SLC4A4, MTHFD1, AUTS2, EDA, ALMS1, CXCL14, CARD14, FOXD3, HYAL1, PSMB4, GCH1, COL1A2, ABCA3, GJA1, SMC3, CD40LG, SIK3, HSD3B2, DDB2, MYC, KRT5, ERCC1, TLL1, ODAD2, BEST1, GUSB, MPV17, ADORA1, RAG2, IL18, XDH, CARMIL2, MS4A2, CXCL10, BCS1L, RRAS2, KCNA3, HRH1, FGFR2, MMUT, DDX41, ICOSLG, CST6, CAV1, ALOXE3, RFXANK, PNPLA2, KRT8, ICOS, BIRC3, ASAH1, PRKAR1A, PIEZO1, OSM, EDAR, MS4A1, CYSLTR2, COL4A4, RUNX2, FOXN1, SLC28A2, TBX19, ACP5, IFNGR2, MALT1, DNAAF11, CCT5, RANBP2, KCTD1, RTP4, DCBLD2, LBR, AIF1, MT-ND5, CAPN5, MAPK1, ANK1, CXCL12, GP1BA, GATA1, IARS2, ZIC2, STAG2, FFAR2, LMX1B, EDARADD, SEMA4D, ABCC6, BAP1, CTSC, SRD5A3, FGFR3, SAMD9, RNF144B, CSF3R, GATA2, CXCL8, CRIPTO, SPP1, ZNF750, SMARCA2, BCL11B, MED25, DLK1, GJB3, SRP54, RELB, LIPN, AXIN1, PLCD1, GFI1, FGF8, PARN, ERCC4, RNASEH2A, KCNJ6, GPR132, FPR2, MARCO, PGM3, FCGR2B, CIITA, ZFAT, IL21, STAT5B, CYBB, ERCC6, HBA2, BICC1, CXCL6, KCNMB2, CTRC, IRF6, CFAP298, BSCL2, LAMA3, PLEC, MYCN, NIPAL4, FLII, SKIC2, ITGA5, IL1RAP, XIAP, BTD, FCGR2A, MIF, SELL, CCL19, PTGIR, MT-CO2, GLRA1, ITGB8, ATAD1, CDK10, MAF, HNRNPA2B1, VEGFC, LTBP3, IRF2BP2, CCL11, RFX5, ABCF1, SLC25A24, IL2RA, MTTP, LEP, USB1, FOS, GAS2L2, NOP10, TP63, NUMA1, TMC6, RAB7A, ABCA12, TBX1, CITED2, RSPH4A, PTGS2, NPFFR2, IL18BP, NSD2, CD81, NDUFS3, HPS1, IL17F, CCL23, SPTA1, ST14, STUB1, CEBPB, CCL5, NME8, TIRAP, PRMT7, LDLR, PDHA1, FCN3, DNAH9, RPL11, IL6R, EPB42, ATP2A2, CYP4F22, RYR1, CLIP2, LRRC56, MEP1A, ENPP1, IFNAR1, SPINK1, IL2RB, ATL1, LCP2, SDHB, F13A1, OTULIN, DGKE, CTSB, APLNR, DCDC2, BACH2, LHCGR, CD19, CCR5, CAPN3, KIAA0586, EFEMP2, ESR1, SAMHD1, NAA10, POLA1, IL15RA, SETD2, C1QC, RHOH, TGFB1, LYST, MMACHC, PLA2G7, SLC29A3, PRTN3, CCL7, DDR2, ALOX15, CFB, AIP, MYSM1, PTAFR, NCF1, WAS, NECTIN1, ORM1, NELFA, USP8, TBL1XR1, CD3E, MT-CO1, LAMA2, AP3B1, HPN, STING1, ABCA1, WNT4, GBA1, SPINK5, CXCL1, NSMCE3, ALOX5AP, FLVCR1, PCCB, IL1R1, DNAL1, IL1B, COL7A1, JAGN1, IL7, CSF1, CXCR4, VTN, CCL13, ATP2C1, STAB1, ERAP1, PMM2, CLTCL1, KDM6A, FERMT3, C1QB, LY75, JAK3, NODAL, KRT18, VPS33A, LIG4, BCL10, TLR2, MSMO1, RTEL1, CDKN1B, PTGER4, NEK9, ADA, CREBBP, LY86, ANO5, ZNF341, NOD2, C4A, PML, HLA-B, COL2A1, IKBKG, GTF2IRD1, FERMT1, SPTLC1, KIT, B2M, RAC1, TCF4, GTF2H5, CARD8, ATL3, C5, DLG1, TRAF6, EMP2, SLC31A2, FGF3, FPR1, PSMD12, BPTF, LAMB1, WRAP53, ZBTB24, CRELD1, CDH23, KRT16, TBX4, UFD1, ADAT3, ADORA2B, SCARF1, TRAPPC11, SMC1A, PTPRE, SPHK1, NHLRC1, GNAI3, PSPH, TACR3, FOXH1, MLX, REV3L, PNP, H6PD, UMOD, SMARCD2, FLT4, FGFR1, RNASEH2B, LAMC2, TIMP1, CYP7B1, CCL18, FANCF, FAT4, RAF1, IL18RAP, TCF3, TMC8, NFKB1, NFKBIA, NLRC4, PRG4, NABP1, COPA, KLRC4, HDAC4, IL12B, PRSS2, NAMPT, ITK, ICAM1, IRAK1, EDN1, TARS1, TEK, TNFAIP6, CD69, CXCR2, NCSTN, CASP10, SUOX, CCL21, TNFSF9, IL2RG, ABCB4, PKD2, CD82, ZBTB16, SP110, COMT, LYN, ACTC1, ACVR2A, C3AR1, RETREG1, RNF168, IL10RB, ATP7A, CASR, ITCH, COL11A2, STXBP1, CCL20, PAX6, IRF9, TRAF3IP2, KANSL1, ADAR, HAVCR2, HBA1, CFAP410, SGCG, GRHL3, ODAD1, CLDN1, HLA-A, CD79A, FLNA, DNASE1L3, FOXE3, C3, TGDS, UNG, PRF1, GANAB, POU2AF1, MPDU1, CFAP221, TGM5, PSMB9, LCK, MSR1, ABI1, TNFSF10, PANK2, S100A9, WDR19, SCNN1B, GNA11, CTSK, THBS3, SMARCC2, SPIB, RAG1, APC2, SNX10, SRI, RSPH9, S100A12, NR3C1, NPM1, CARD11, CASP8, AGA, SCNN1A, JMJD1C, GNAS, PLAUR, HSPA9, TGM1, PTEN, MORC2, BDKRB2, HLA-DQB1, TNFSF11, TAPBP, HMGCL, HLA-DPA1, IL7R, OLR1, CYBC1, IL18R1, RNASEH2C, ACVR1B, IL2, LAMB3, JAK2, IL17RA, MYH6, KCNJ2, MBL2, FLG, DOCK8, CCL24, ORC6, MST1, TNFRSF13B, PGM1, PRKDC, DNAH5, MASP2, TNFRSF11A, NCF2, PIK3CD, IL12A, IRF5, DNAI1, LAMB2, SH3PXD2B, PVR, NBN, XPA, EGFR, AIRE, PRKCD, ROS1, HDAC8, IRF8, LACC1, PCCA, IL5RA, DNASE1, FOXP3, KRT14, LYZ, RFXAP, CLCNKB, MAB21L1, PSENEN, SCNN1G, MAN2B1, CD55, SOX18, DRC1, CCRL2, IL21R, TLK2, TLR3, PIGN, ODAD3, PKHD1, SLC1A2, RTTN, SRY, CD14, LTA, LPAR1, HGD, WDR1, SLC30A2, RNF113A, CCR2, P2RX7, IL6ST, AFF4, TPBG, RBP4, HSD3B7, RFC2, EREG, CFI, ARPC1B, KDSR, APOC2, TINF2, PURA, TKFC, CCL2, GPHN, TPP2, IL1A, ACTG2, RAI1, CERS3, ANKRD55, PRSS1, SGMS2, GNPTAB, KRT10, DKC1, IRF7, UROS, PDGFRL, TPST1, PAPSS2, NCKAP1L, F3, JAK1, LAGE3, TREX1, SLCO2A1, SMARCAD1, TIMM8A, MPLKIP, IL6, DSG1, BLNK, SFTPB, CMKLR1, CXCL2, HYDIN, TGFB3, ROR2, CTC1, CPA1, OPLAH, IL15, ELANE, CACNA1C, PLCG2, MRTFA, CYP7A1, ABCB1, AK2, ALOX5, COL4A3, ACTA1, BCKDHA, ADAMTS3, FOXP1, HIRA, RREB1, CCR1, NOS1, POLE, DNAJB13, CFHR5, C1QA, EIF2AK2, NKX2-1, MEN1, ATM, EP300, SEC23B, SLC31A1, CCL22, NKX2-5, SLC4A1, EBI3, ZAP70, CLEC7A, ITGB4, DRC4, PIGA, SLC12A3, SPAG1, BST2, RELA, PTCH1, PDE4B, CLEC5A, KRT9, IDS, MGP, NTRK1, FAS, INAVA, COL5A1, SREBF1, TAF1, SELE, CCDC47, XPC, IRF1, CTLA4, PEPD, OSMR, HBB, SLC35A1, AXL, AOC3, ZEB2, CACNA1G, LPL, CXCR6, LMNB2, BLM, GPR101, NFE2L2, LAMA5, PROK2, HLCS, BTNL2, APC, MNX1, SERPINE1, POMP, ICAM4, SLC7A2, DISP1, P4HTM, SELENON, NADK2, SLC35C1, GORAB, SPTB, PDPN, STAT4, CCL17, RAC2, IL12RB1, KDF1, NLRP1, MSN, OFD1, THBS1, SEC24C, KRT1, PTGER2, VIPAS39, CTNNB1, ATP2B1, POLR3A, STXBP2, DNAH1, PLOD1, IFIH1, CDKN1A, COL4A6, DPF2, KMT2D, KMT2A, UBAC2, SF3B1, MET, IL1RN, NLRP12, F13B, HLA-C, TNPO3, HPGD, SCN1B, GPIHBP1, RARA, BNC2, CD27, BCL6
Column: 41065_2022_245_MOESM2_ESM.xlsx-Sheet1-Gene_Symbol
Caption: information of 433 BC samples from the TCGA database (https://ocg.cancer.gov/programs/TCGA, accessed on 18 September **2**)  Additional file 2. Additional annotations of inflammatory response-related genes

Paper: PMC9375404
